Gene lists read by software from the paper's tables and supplementary files (Rummagene). Names were converted to human gene symbols, whatever the organism studied; row order is not kept.

Genes (16): MFAP5, ACTA2, TGFBR1, LOX, NOTCH1, SMAD3, MYLK, TGFBR2, LTBP3, COL3A1, MYH11, FOXE3, SLC2A10, FBN1, PRKG1, BGN
Column: ijms-25-11173.nxml-Table_1-Gene

Genes (13): MYLK, MYH11, HCCS, FOXE3, PRKG1, MTR, SLC2A10, NOTCH1, COL3A1, MFAP5, LOX, SMAD3, LTBP3
Column: ijms-25-11173.nxml-Table_1-Syndrome

Paper: PMC11508433
